Paper: PMC7553918
Source: Rummagene, which extracts columns of genes from supplementary tables. Genes are given as human symbols even where the study used another organism, and not in the table's order.

Column: 41598_2020_73868_MOESM1_ESM.docx-0-Cytokine
Caption: by adding acetone and hexane to the aqueous culture for a final ratio of **1**  Supplementary Information
Genes (10): CCL2 CCL3 CCL5 CSF2 IL10 IL17A IL2 IL3 IL4 IL6
